Paper: PMC4223891
Source: Rummagene, which extracts columns of genes from supplementary tables. Genes are given as human symbols even where the study used another organism, and not in the table's order.

Column: 40303_2013_Article_14.nxml--Gene_symbol
Caption: be a novel pharmaceutical strategy for neurogenesis-dependent diseases like stroke and PSD [89]. Table **1**  Specific genes involved in the ethiology of depression and post-stroke depressionDepressionGSK- βCLOCKARNTL(BMAL1)NPAS2Synapse-related genes in depressionCALM2SYN1Depression in the elderlyPER2UpPER35-HTTLPRTUBB4Depression and recovery after strokeBDNFSLC6A4GATA1HTR2BPNOC
Genes (11): PNOC, GATA1, SLC6A4, PER3, PER2, HTR2B, NPAS2, CLOCK, CALM2, SYN1, BDNF
